Paper: PMC5555637
Source: Rummagene, which extracts columns of genes from supplementary tables. Genes are given as human symbols even where the study used another organism, and not in the table's order.

Column: v1.xml-Table_3-Gene
Genes (12): BGN, COL11A1, COL11A2, COL2A1, COL3A1, COL5A1, COL6A1, COL6A2, COL6A3, COL9A1, LUM, SERPINH1
